Paper: PMC6173741
Source: Rummagene, which extracts columns of genes from supplementary tables. Genes are given as human symbols even where the study used another organism, and not in the table's order.

Column: 41598_2018_Article_33238.nxml--Gene
Caption: external validation in an independent ethnic group, we performed an in silico search for **1**  DNA methylation specific to T2D-discordant MZ twins in the discovery and the replication stagesPLPPR5UBBSPATA18ELOVL5ROR1FAM167BPAQR9SMOC2SOX4HIST1H4LLRRC23MNX1DLGAP5SFRP1ACVR2BNFATC1
Genes (6): MNX1, OCA2, PAQR9, SMOC2, SOX4, SPATA18
